Gene lists read by software from the paper's tables and supplementary files (Rummagene). Names were converted to human gene symbols, whatever the organism studied; row order is not kept.

Genes (24): CAPRIN1 ZCCHC4 ZC3H7B ALKBH5 RBM27 MSI2 HNRNPD YTHDF2 YTHDF1 VIRMA TRA2A PCIF1 YTHDC2 METTL14 ZC3H13 GNL3 WTAP YTHDF3 YWHAG FTO RBM15 METTL3 YTHDC1 HNRNPC
Column: thnov12p7267s2.xlsx-List_S1-List_S1_24_m6A_regulators_included_in_the_current_study
Caption: Supplementary lists  Click here for additional data file

Genes (23): RBM15 ZC3H7B ALKBH5 METTL3 ZCCHC4 METTL14 YTHDC1 YTHDF3 YTHDF1 PCIF1 TRA2A ZC3H13 HNRNPC YWHAG RBM27 MSI2 CAPRIN1 WTAP YTHDC2 HNRNPD GNL3 FTO YTHDF2
Column: thnov12p7267s2.xlsx-List_S1-Unnamed_1
Caption: Supplementary lists  Click here for additional data file

Genes (18): CD274 NKG7 CMKLR1 HLA-DRB1 HLA-DQA1 TIGIT CD8A STAT1 IDO1 CD276 CD27 LAG3 HLA-E CXCR6 CXCL9 CCL5 PDCD1LG2 PSMB10
Column: thnov12p7267s2.xlsx-List_S7-Unnamed_1
Caption: Supplementary lists  Click here for additional data file

Genes (15): CD274 TIGIT CXCR6 IDO1 PDCD1LG2 CD8A NKG7 CD276 HLA-E CXCL9 NAT8 CCL5 STAT1 CD27 LAG3
Column: thnov12p7267s2.xlsx-List_S7-Unnamed_2
Caption: Supplementary lists  Click here for additional data file

Genes (15): HNRNPC CAPRIN1 HNRNPD WTAP ALKBH5 YTHDF3 VIRMA YTHDF2 TRA2A PCIF1 ZC3H7B YTHDC1 RBM15 YWHAG ZCCHC4
Column: thnov12p7267s3.xlsx-Table_S1-Table_S1_m6A-associated_pseudogenes_correlated_with_their_m6A_regulators_at_R_0_3_and_P_0_05
Caption: Supplementary tables  Click here for additional data file

Genes (119): KDM4B E2F5 CHEK1 ROCK2 EIF4A1 BAP1 TFAM BCL2 DMTF1 MAPK9 NID1 MAP2K1 XIAP RUNX3 DNMT1 INO80 MTA3 MTA1 ADAM10 HDAC8 TAB3 TFDP2 MYB E2F2 TRAF5 KIF23 BLTP2 RBP2 ATG5 ATG4C GLS2 MAP3K7 BMP7 CCNF PDIA3 HMGB1 E2F3 SOX4 PHLPP1 KDM4A KEAP1 TCF7L1 MEIS1 AKT1 MAZ ERBIN E2F1 RAF1 HNRNPD DENND2D ACVR2B BRCA1 PPM1D CCNE2 BMI1 HOXB3 CDK4 SIRT1 SGK3 CDC25A SOX2 UNG CCNG1 BDNF ATRX CCNJ CDC14A IKBKB SH2B1 IRAK4 PTCH1 TJAP1 PBX3 CXCR4 CD44 ADORA2A ATG12 NCOR2 UBE2Q1 FUT8 PIAS1 SNAI2 ATM TP53 IMPA1 TBCCD1 VEZT SFPQ LRP6 EZH2 DEK SSRP1 YY1 MDM4 RFXAP PAK4 VIM SMAD2 TMED7 ACVR2A SRSF1 KLB KLF11 WEE1 TSPYL2 MERTK PIK3R3 TRIB3 KREMEN1 CDC25C HOXA9 DDX5 REPIN1 CCNT2 HNRNPA2B1 SNIP1 BRD3 OIP5 APP
Column: thnov12p7267s3.xlsx-Table_S7-Unnamed_2
Caption: Supplementary tables  Click here for additional data file

Paper: PMC9691354
